Paper: PMC11775715
Source: Rummagene, which extracts columns of genes from supplementary tables. Genes are given as human symbols even where the study used another organism, and not in the table's order.

Column: au4c00988_si_005.xlsx-APEX2-SMAP3-ID-name
Genes (70): EFTUD2 TMPO ELAVL1 SLC25A1 NUP93 ALDOC CCT4 RBM14 RUVBL2 LDHB H4C9 CDC5L RAN ACSL3 SAFB2 HNRNPDL TUFM H4C5 HSPA5 RACK1 DAZAP1 SPTLC1 H4C13 HNRNPK HNRNPA2B1 NPM1 H4C12 DES RAB1A PCBP1 NUCLEOLIN RPS27A HNRNPUL1 ANXA2 H4C16 ACLY H4C14 HNRNPH1 XRN2 KPNA2 LMNA SRSF7 H4C2 HNRNPF LMNB1 H4C6 SFXN1 TMX1 ACTBL2 PGAM5 HNRNPU HNRNPA1 H4C1 H4C15 CBX3 NSUN2 NONO IDH2 H4C11 MCM4 HNRNPC MARS1 HCFC1 DDX39A HNRNPD H4C3 HNRNPM H4C4 HNRNPA3 H4C8

Column: au4c00988_si_005.xlsx-BAR-SMAP3-ID-name
Genes (50): ACLY TPI1 HNRNPM H2BC12 PCBP1 NPM1 HNRNPF LASP1 LMNA RPL4 IMPDH2 DAZAP1 DDX39A U2AF2 HNRNPDL MCM4 RPL13 SUPT16H HNRNPA1 HNRNPA3 COPG1 HNRNPH1 KPNA2 KDELR1 SDHA SLC25A3 LMNB1 SCAMP1 NUCLEOLIN HNRNPUL1 FOXK1 NONO ASPH CCT4 HNRNPC RBM14 RPL8 ACTB RUVBL1 SCAMP3 ANXA2 EFTUD2 MARS1 HSPA8 RUVBL2 TMPO HNRNPA2B1 HNRNPU NSUN2 HNRNPK

Column: au4c00988_si_005.xlsx-BioID-SMAP3-ID-converted_alias; au4c00988_si_005.xlsx-BioID-SMAP3-ID-name
Genes (18): ALDH3A2 HNRNPA1 LRRC59 PCMT1 MACROH2A1 PCBP1 PGRMC2 LMNA NONO RUVBL1 CISD2 TMPO LMNB1 HP1BP3 GNL2 HCFC1 NUCLEOLIN HNRNPA2B1

Column: au4c00988_si_005.xlsx-Y2H-SMAP3-ID-name
Genes (9): GALNT2 LMNA LMNB1 TMPO BYSL RTN4 SEC22B RTN1 SYPL1

Column: au4c00988_si_005.xlsx-Liver_LB_BioID-SMAP3-ID-name
Genes (27): RAC1 HNRNPA1 TM9SF3 H1-4 MACROH2A1 HP1BP3 NUP93 PGRMC2 HNRNPA2B1 NUCLEOLIN HNRNPUL2 PGRMC1 HNRNPH1 TMED10 WDR82 TMPO CDC5L FAF2 HNRNPK CDC37 SRSF2 HNRNPC LMNA LMNB1 HNRNPA3 RHOA U2AF2

Column: au4c00988_si_005.xlsx-FACS_Salt-SMAP3-ID-name
Genes (43): PWP2 NDC1 RPL27A GAR1 WDR74 ZC3H14 NUP93 SNRPD2 GNL2 RRP8 NUP43 BRIX1 SRSF2 HNRNPM SAFB2 RRS1 SRSF7 EFTUD2 SRSF9 LMNA RPL13 NOL9 FBL MAK16 DNAJA3 XRN2 NOL7 HNRNPF LMNB1 FYTTD1 THOC6 NONO RPL4 KEAP1 RPL18 UTP15 DKC1 KRI1 RPL15 U2AF2 RCL1 RBM14 RPL14

Column: au4c00988_si_005.xlsx-Lamin_A_C_tail-SMAP3-ID-name
Genes (58): U2AF2 HNRNPD H4C9 NPM1 HNRNPC H4C5 MACROH2A1 HNRNPK H3C1 SRSF7 GAR1 HNRNPA3 SRSF9 H3C4 SNRPB H3C10 HP1BP3 H3C12 H4C16 MYO1C H4C11 H3C2 HNRNPU H4C4 FBL H1-1 H4C13 RPL11 HNRNPM ELAVL1 H3C11 H4C8 HNRNPA2B1 H3C8 H4C14 H3C7 H3C3 LMNA RPS27A HSPA5 H4C6 H4C15 RACK1 SNRPD2 H4C1 HNRNPH1 NONO SAFB2 H3C6 H4C2 H4C3 CDC5L EFTUD2 SNRNP40 DKC1 NUCLEOLIN LMNB1 H4C12

Column: au4c00988_si_005.xlsx-OneStrepTag-SMAP3-ID-name
Genes (46): TMPO VPS13C ZMPSTE24 RBM4 LRRC59 H3C1 SOAT1 CISD2 HM13 LMNB1 H3C4 H3C7 BCAP31 ARL8B DHRS7B ERO1A EPHX1 HSD17B12 H3C12 NSDHL PGRMC1 MACROH2A1 H3C2 SPCS2 TMX1 H3C11 PRPS2 NSUN2 H3C3 LMNA RDH11 SCAMP3 CAPZB PYCR2 ASPH SEC22B TM9SF3 PDIA3 COPG1 H3C8 TPM1 H1-4 H3C6 HNRNPUL1 H3C10 PGRMC2

Column: au4c00988_si_005.xlsx-Complete_list-Bar_2018
Genes (505): TMPO RPS10 KRT18 FNBP1L KHDRBS1 CEP112 DDX24 LAS1L U2SURP HSP90AA1 LARP7 AHNAK RPL4 ILF2 NOP2 MISP KHSRP PARP1 TLN1 MYBBP1A PHGDH GSDMA UQCRC1 SURF4 FASN WBP11 POR GPS1 EEF1A1 SPRR3 H1-6 ZNF280D SRRM2 ZSWIM8 SMARCA2 TNPO1 OGT NOP56 ANXA7 NAA16 CKAP5 LRRFIP1 GAPDH SH2D3C TOR1AIP1 AP3D1 KRT32 FEN1 SFN BASP1 SRBD1 SPTBN1 NPM1 COPB1 UBR4 SLC39A14 EIF3L SMC1A FLNA NCOA5 BLMH CCT2 LAMA1 ATP1A1 PGK1 DDX3X TUBB4B EIF4G1 DNAJC7 HNRNPAB ARMH4 ANXA1 FLG2 MED14 HNRNPK TPX2 RBM25 NABP1 PRSS1 FXR2 SRRT ROCK2 FARSA RPTOR EEF1G TOMM70 HNRNPM LIMA1 VASP CCT3 MCM3 SOX2 HSP90AB1 XPOT SLC2A1 ADSL YWHAZ SLC25A5 NUFIP2 NAT10 RPS16 ACP2 SEC31A IQGAP1 KIF2C ATP5F1A ELAVL3 H2AC12 JUP ALG10 NUP160 TFRC KRT13 ZC3HAV1 POF1B PCBP2 S100A9 SFPQ GTPBP4 HNRNPDL DDX5 GTF2I ANXA2 SVIL DCTN1 NUP98 COPA HEATR6 NUP155 NES SRPRA INF2 RANBP2 CDKN2AIP RPL6 YBX1 TACC2 MATR3 OSBPL8 FKBP15 EBP LMNB1 RPS3A CAVIN1 FANCE GOLIM4 NONO PARD3 TKT NOMO3 RPL13 TMEM229B H2BC12 NSUN2 GNL3 RECQL CAD LUC7L2 ATP2A2 VIM RPL8 SEPTIN7 KIF3C ILF3 LRPPRC TUBB ABCD3 MCM7 SCAMP3 RARS1 ARCN1 ANKFY1 SDHC SCAMP1 SMC4 RBMX SDHA CCT5 MED15 MTDH ARG1 TRMT1 RBM14 PTBP1 ROR2 MYH9 RBM4B GATAD2A RALY RNH1 DDX39A EIF4A3 NUP85 PCBP1 SRSF6 YWHAQ AURKA KTN1 TENM3 KDELR1 RXRB GHITM DNTTIP2 ACSL4 EPRS1 GEMIN4 KCNK10 CSN2 TTC38 KPNA2 BZW2 GOLGA2 KRT20 GCN1 KIF4A GOLT1B NOP58 AKAP9 PDLIM1 NLN LMNB2 DDX39B ASS1 TARDBP STT3B TUBA1C DNAH8 KIF11 KRT16 EIF4A1 BRIP1 SUPT5H SUPT16H RPS2 ACTB SLC7A5 ILK HNRNPUL1 IRF2BP2 PATJ LYZ ADAR GDA SLC25A3 MTA2 ABCF1 ITGB1 SNRNP200 RIF1 DARS1 KPNB1 HAT1 TGM1 GPRC5A G3BP2 CCAR1 AMY1A CLTC COL11A1 IARS1 SF3B1 TUBA1B PRPF6 HSPA1A HACD3 CCT7 WDHD1 LMNA TRIM28 PRKDC GATAD2B MEIS3 TOP1 NUCLEOLIN ZC3H11A DDX54 PRPF3 SLC1A3 IGF2BP1 S100A7 RUVBL1 EEF2 TES PAICS HNRNPL TAF15 XPO5 MAP4 EIF3E XRCC5 PSMC5 EZR LRRC8D NOC2L SF3A3 ZFR RHOXF1 DHX9 FUS ZFP3 DDX21 TTR HNRNPA3 SEMG1 PLEC CHD5 ZNF326 PKM NUP214 PLEKHA6 POU5F2 NFKBIB SMCHD1 CTNND1 APBB2 SF3A1 DHX15 SPAG5 CPA4 FOXK1 CUL4A SYNPO2L POLR2A COPG1 UTP14A LBR FUBP1 HNRNPH1 TUBB3 XPO1 MKI67 MCM6 HDLBP ABLIM1 ATP2C1 DDX47 LMAN1 HNRNPU SBSN SUCO RHBDF1 RPN1 PPP2R1A RRP1 RCC1 SLC39A7 EMD EIF4B GMPS TRIP13 DNMT1 PLRG1 OBSCN CCT4 DDX27 MCPH1 DDX1 SYMPK NUP188 KRT7 MYH10 POU2F2 SND1 RANGAP1 TXLNA SERBP1 GOLGB1 UPF1 MTHFD1 GAS2L2 LTBP3 TCP1 VPS35 UTP18 TRIM25 KCNS1 SMARCA5 HNRNPC SEPTIN9 HNRNPA0 DYNC1H1 EIF5B RUVBL2 SERPINB3 FMNL2 RBM15 SF3B2 SKOR1 CCT8 AASDH KIDINS220 RPS11 HSPA8 CST6 ZYX PFKM NUP205 HNRNPA1 DDX46 CDH7 SPTAN1 TSLIG3B RPL10 IMPDH2 NCBP3 SUPT6H DSP KRT15 DDX6 MAST2 PEX14 AIMP2 TPI1 PRDX1 EPPK1 NUMA1 EWSR1 ERCC5 KRT10 EFTUD2 DNAJA1 G3BP1 SETD5 HEATR5B KIF5B CAPRIN1 UBAP2 RRBP1 ETF1 KRT14 WTAP AHCTF1 CHERP FAM47B PRPF8 GEMIN5 LASP1 DBN1 PSIP1 MCM2 ACTN4 UBAP2L ADAM22 FSCN1 NUP133 PGD HSPD1 U2AF2 ECPAS HEATR1 YTHDF3 ACLY TCHH RBBP7 RFX6 UQCRC2 CTDSPL2 SLC4A1AP PABPC1 PEG10 EMC1 ASPH HAL SHOX2 FLG TPR SCYL2 IMMT FLNB LMO7 CLPTM1L NUP210 BCL9 MARCKS BCLAF1 MCM4 MAP7 CCNB1 BST2 MYH1 CENPF AHCY TOP2A SHC4 NFKB2 SEC61A1 SLC3A2 CANX HNRNPA2B1 FBXL14 HBD TBL3 PAWR CLTA EIF3C CSE1L HNRNPF HSPA9 DAZAP1 ACIN1 STAG3 DDX17 ABHD8 FABP5 PPP1R12A

Column: au4c00988_si_005.xlsx-Complete_list-Roux_2012
Genes (120): GPKOW PDCD5 TOP2A ZBTB33 RIF1 TMEM230 NUCLEOLIN NUP133 LMNB1 HNRNPA2B1 GPATCH1 CD2AP ZNF280C TPX2 LBR PML ALDH3A2 HCFC1 H4C7 HNRNPA0 PPM1G AHCTF1 PAPOLA FAM169A SRPRB TOX4 MKI67 NUP214 PCNP XRCC6 TMPO PDLIM3 C9orf78 LRRC59 TMEM201 MTDH LMNA U2SURP POM121 UBE2M PARP1 PCMT1 ACE GTF2F2 RBM10 RNF113A TFIP11 EMD FHL1 MASTL NPLOC4 BRIP1 GNL2 BAZ1B CRK SAP30BP TOR1AIP1 EIF5 ANLN DDX3X TAGLN2 NUMA1 PSME3IP1 LEMD3 THRAP3 SENP6 NUP155 GTF2A1 TRIM28 CTTN SENP1 TIPRL PGRMC2 NUP98 USP15 DDX46 CRKL NUP50 SUGP1 NONO WDR70 RANBP2 YKT6 HNRNPR RUVBL1 SF1 DDX42 ARPIN HNRNPA1 MRE11 DNAJC1 CCDC47 CISD2 SCML2 CHD8 FASN VRK2 CPSF6 MACROH2A1 TPR HP1BP3 WWOX CDKAL1 NELFE RANGAP1 LMNB2 MDC1 SUPT5H ESS2 SDCBP CDK16 STEEP1 SMARCA5 FUS PDAP1 NUP153 PCBP1 MCM3AP ORC2 FLNA

Column: au4c00988_si_005.xlsx-Complete_list-Kubben_2010
Genes (280): RAB5B TMEM43 UGDH RBBP7 PRPS2 DPM1 RAB7A SLC5A3 STAT1 DHRS7B FERMT2 TMX3 PSMD2 BCAP31 EIF2A CASP8AP2 LRP1 NSUN2 PPID P4HB POR ARPC5L TNPO1 RPN1 CAP1 HSPA4 MYH9 AIMP1 TMPO CAPZB H2AZ1 IFITM2 FSCN1 ESYT1 RAP2A CDK2 HNRNPH2 MXRA7 SOAT1 ANXA4 CERS2 SPCS3 CCT3 MPP1 H1-5 H1-4 ARF6 GSTO1 PSMD3 CCT6A LMNB2 TOR1AIP1 NUDCD2 HPRT1 ECPAS AP2A2 DOCK7 LEMD3 TMEM165 ACTA2 NUP133 IPO7 NUP98 RAB43 TRIM28 PYCR2 NUP160 PRKACB ARL2 NUP107 TMX1 LMO7 PABPC3 RBPMS2 SMARCA5 FLI1 NUP85 TARS1 STRBP RNF213 NRM TM9SF3 RAB23 TOP2B ARHGAP1 SPCS2 TIA1 NUP205 TWF1 PGRMC2 RAB2A TPM2 GET3 PPP1R12A PSMB5 NAPG XRCC6 NOMO1 LMNA ARPC1B PPIL1 NUP155 EPHX1 ERBIN PSME1 SLC3A2 SACM1L SUN1 SLC7A5 TPM1 VAMP2 ASPH CSK CBX1 H2AC20 OLA1 ADSS2 PSMD5 SLC29A1 PSMD1 HM13 VASP TUBB2A IARS1 ZMPSTE24 GGCX PCYT1A TCEA1 LMNB1 RIGI AP1B1 COPG1 JUP RAB10 SERBP1 DDX3Y ATP6V0D1 ARF1 SCAMP3 PITPNB SEC61A1 SEC31A CRMP1 YWHAG PRPS1L1 CTPS1 FRG1 ERO1A SET DHX36 RCC1 IK GNAO1 ATP6V1B2 FKBP11 HNRNPUL1 AHCTF1 PARP1 CISD2 CAPZA1 COLGALT1 RAB33B CTNND1 TTN GCN1 ARL8B VPS13C STRAP H1-3 COL3A1 CDIPT SYNE2 TOP2A PRRX2 PPP2R1A ANXA3 NUP153 DNAJA1 LUC7L GNAS RAB5A MACROH2A1 TUBB2B PNP DDOST RAB4A DYNC1H1 TAGLN NUP50 LMAN1 PGRMC1 H2AZ2 RDH11 PLOD3 COL1A2 MCM6 SART1 M6PR PPP1CB RBM45 CNN3 NSDHL CBX5 LRRC59 AHNAK2 GAA ATP2A2 PSMD8 RCC2 VPS35 USP7 AHCY VPS26A PSMA1 CYFIP1 XPO1 RBM4 HACD3 MBNL1 COPS7A UAP1L1 SAR1A RDX H2AX SSU72 COPB1 H3C10 MCM7 DCTN2 HSP90B1 AP2A1 CRABP1 PREP PSMD7 RBM10 GNAI2 COL12A1 PCOLCE PNN PITPNA PDIA3 MTAP LEMD2 ESD LARP4B H1-2 ACTG1 HSD17B12 LBR PDCD6IP SUN2 TPR DBNL RAB6B THBS1 EIF3I RAB18 NAPA EMD GNAI3 STT3B RAB14 RAB5C PSMB2 STAT3 UGGT1 SEC22B COL1A1 CORO1C PSMD11 SEC11A SAR1B SURF4 USE1 PCNA H2BC17 VRK2 TNPO2 FEN1 H2BC1

Column: au4c00988_si_005.xlsx-Complete_list-Dittmer_2014
Genes (329): LPAR3 SLC30A2 YIPF1 CYB561D2 DNAJC30 TRIM39 STX5 CNIH3 TRIM26 AQP1 NEU1 MCM5 FCER1A PIAS2 KPNA6 ARHGEF16 KCNK13 TMEM41A PRELID3A STX4 TSGA10 TSPAN2 MS4A1 TMEM42 CXCL14 ARLN APOL2 CYBRD1 ABCA9 APOA2 EDDM3B SMCO4 CLDND2 FETUB HMOX2 MAL CCNG1 RTN3 IFIT2 TNF USE1 STX7 FAXDC2 SPG21 CYB5B NKG7 ALG8 FXYD6 CLDN10 TMEM54 RTN4 UPK1B SMIM11 BTN2A2 PLP1 RGS18 NAB2 UNC50 FCER1G AIG1 CFHR5 CMTM5 AQP3 ITM2B YIPF6 PKD2 C5 LMNA TNFRSF10C SYNGR1 C1QTNF1 SCARA3 SLC61A1 NTAQ1 SLC35B4 GJB5 VAMP1 DEFB127 STX3 PNLIPRP1 BRICD5 PNKP JAGN1 SLC35A1 OSTF1 TMEM86A TNMD TMEM222 AQP10 GRM2 SYPL1 SFTPC SLC7A1 LMNB1 SEC22A ANXA6 RMDN2 LRP10 CLCN7 TMEM267 SBDS TNFSF12 SLC38A7 CREB3 TDO2 ZNF440 VAMP3 USP20 CHST1 CYBC1 TMEM60 KPNA3 GALNT2 TFRC ZNF69 SLC2A5 SENP2 TMEM65 ALG3 RHAG CENPP DUS3L VAMP2 UNC45A STX6 ZSCAN12 DDX43 SLC35A4 MALL BNIP3 F2RL1 MORF4L1 ENTPD3 KIF12 TMEM128 PARPBP TMEM14B CDS2 GJB2 USP2 CSGALNACT2 MEOX1 VMP1 MMD2 SERPINE1 TMEM208 ADAM33 PCNA C11orf24 TMEM203 FDFT1 SH3RF2 TMEM74 THBD TSPAN33 PTPN9 TSPAN7 ZDHHC24 KCNK1 RANBP9 SEC22B ORMDL1 PRNP UBQLNL TMPO CMTM7 KPNA1 RTN1 BYSL INSIG2 SCARB2 CWF19L2 NALCN GPR108 TMEM201 ZNF138 ERG28 ACOT7 GOLT1B WFDC2 MARVELD1 LCP2 SERP2 AOC3 TCEANC SGMS2 STX12 IFFO1 BNIP2 ELOA SPANXD STAC2 BCL2L2 CXCL16 SYCE1 COX14 TRAM1L1 CYB561 SPN PLPP4 ZNF490 SPANXC ARL6IP1 TMEM51 VTI1B SLC35B2 LMNB2 REEP6 TMEM230 MAPRE2 ZMYM6 CLEC4A PERM1 TMEM234 PAQR5 TMEM107 RPRM FAM3C LIMS2 MTHFD2 CLN6 MUTYH ZC2HC1C ITGAM ZNF569 FXYD3 UBE2Q1 ZDHHC15 CD52 HCK IZUMO2 STARD3 TMEM43 OSBPL8 PLLP VKORC1 NINJ2 SLC1A1 HMOX1 DBNDD2 ZNF25 KASH5 BNIP3L RUSF1 CLEC1A STX8 SACM1L ATP6V0C DERL2 ASGR1 GOSR2 MGLL ADGRE2 DDX24 TMEM109 APOD CCDC120 AGTRAP KPNA4 GIN1 ADGRG7 VSTM1 VAMP5 FATE1 TMEM14C SLN TMPRSS4 SLC30A3 TMEM218 FAM9B FAIM SMAD1 LAMB1 ZNF439 SLC41A2 LMBR1 HACD1 TAP1 PMP22 SIAH1 RABAC1 VAMP4 CTSA CETN3 TOR1AIP1 PLP2 ZNF3 NIPAL3 CD81 MGST3 CLCA4 COL8A2 MYADM SFT2D2 CACNG1 C3orf52 LEPROTL1 VMA12 CD72 TMEM140 FA2H MFAP1 C20orf141 TCEA2 CRY2 SLC13A3 ORMDL3 TMEM11 SERP1 MIP PIK3R2 NAT8 SLC30A8 GPR25 TSNARE1 TMEM14A TMEM243 IGFBP5 CMTM3 SYT6 FAM161A SLU7 TM4SF20 SNORC DERL1 LAT TMEM120B LHFPL5 EIF3G

Column: au4c00988_si_005.xlsx-Complete_list-Depreux_2015
Genes (75): SLTM HNRNPR MACROH2A1 FXR1 LBR RPS25 SNRPB POLDIP2 SRSF10 PRPF6 TTN SRSF7 RPF2 DDX18 MATR3 UBTF TRA2B JUP DKC1 TRIM28 LMNB1 EFTUD2 SAFB2 RPS6 HNRNPD H3C1 SAP18 H2AZ1 SRSF1 DDX17 C1QBP SRRM2 CSNK2A1 DDX23 SRSF5 TOP1 SRSF6 ACIN1 SNRPD1 SRSF9 RALY RTRAF FBL DDX3X HP1BP3 U2AF2 LUC7L3 DDX21 NHP2 SRRM1 DDX39B H2AC21 HNRNPA1L2 CSNK2A2 HNRNPA2B1 BANF1 NOP58 SRSF3 CD2BP2 HSPA5 RPS27A SNRNP40 RBBP4 DDX5 DHX15 ZNF318 TRA2A ALYREF DHX9 ELAVL1 HNRNPL PHB2 CALR RACK1 SRSF4

Column: au4c00988_si_005.xlsx-Complete_list-Fu_2015
Genes (182): TMPO SFPQ POM121 KHDRBS1 SLC30A7 DDX50 PGRMC2 CDC42BPA HNRNPA2B1 EIF3C USO1 SPTAN1 TMED2 RAB38 AHCTF1 SMC3 RRAS2 SNRNP200 LMNB2 IPO7 CARMIL1 CAPZA1 TMEM43 EEF2 RBMXL1 H2AZ1 HP1BP3 HSPA4 CHCHD3 CHTOP RAB7A INTS11 BZW1 UTP11 ANP32B RALB TPR ZNF185 SMARCA5 HMGB2 CAVIN1 LBR ARHGEF17 HNRNPA1 DDX6 NUP93 SMC4 MCM3 ANKFY1 SRSF2 EIF2S1 NAP1L4 KPNB1 UTP18 DHX15 PA2G4 H2AX SIPA1 NUP155 ILK CCAR1 H1-4 COPS4 RPA2 ACTN2 FMNL2 RRAS POLDIP3 GDI2 MACROH2A1 SEC61A1 SPECC1 DDX1 CYSTM1 EZR LEMD3 HNRNPUL2 GTF2I HNRNPK MISP PTBP1 TMED10 G3BP1 SHKBP1 EIF3H HNRNPC WDR82 RAP1B CHORDC1 RAB21 CTNNA1 RBM7 LUZP1 FUS ZNF622 RHOA EIF1AX SRSF1 HNRNPA0 TJP2 CDC37 SUN2 PGRMC1 EIF3I VASP NUCLEOLIN EIF4B IPO9 CDC42EP1 EIF5A2 RAC1 MCM6 STUB1 FAF2 SUPT5H EIF4A3 CHD4 PDCD6IP SPECC1L HMGB1 HNRNPA3 DNAJB6 PARD6B DCTN1 NUP50 CCND1 LMNB1 FLNB PLEKHA7 RANGAP1 SLC2A1 EIF3E ETF1 FKBP5 KPNA6 H1-3 SRRM2 HNRNPAB ACTN1 TMEM63A LMNA KIAA1671 CDK18 CDC42BPB RHOG LRRFIP2 ARHGDIA HNRNPH1 YBX1 U2AF2 LAD1 ACTN4 SF3A1 TRAF4 TRIM28 TMEM106B ZNF512 NUP98 CDK4 CDC5L LRRFIP1 CCDC50 TM9SF3 SRPRB SET PDZD11 CSRP1 EIF3G PTBP3 EIF3D LTBP3 EMD RAB11B TOR1AIP1 NACA UBA1 TRA2B VAPB PHLDB2 LIMA1 CCDC47 SIPA1L1

Column: au4c00988_si_005.xlsx-Complete_list-Engelke_2014
Genes (373): CEBPZ DHX15 EBNA1BP2 POM121 ZC3H13 RBMXL1 ZMYM4 METTL16 REPIN1 TDRD3 AIMP1 ZNF609 HJURP VIM SUN2 NOP14 FOXP4 ZC3HAV1 RPL13 DDX54 ZFR HEATR1 RRP1B CHERP MAK16 CCNL1 RSL24D1 MPHOSPH10 HDAC3 SNRPF NOC2L TRA2A RPL18 CHD1 SUN1 LMNA AAAS NKTR NACC1 RBM28 UTP4 PSMA6 DHX8 FBLL1 NUP214 EIF3E CENPQ ZCCHC10 SFPQ KEAP1 SRSF5 AQR RPL7L1 RPL4 PNN NUP153 SAFB2 RALY THRAP3 SNW1 NOL7 SNRNP27 FOXJ3 LUC7L2 NOL11 MCM3AP ZRANB2 MIS18BP1 TRIM59 SRRM2 BHLHE40 RIOX1 SRSF7 DDX21 CLP1 MATR3 URB2 SLTM DDX27 SRSF3 UTP3 PWP2 RBMX2 EHD4 NUP210 RNPS1 SRRM1 AHCTF1 WDR43 ZC3H18 GCFC2 CCAR1 DMD TENT4B PPAN DKC1 GNL3 PCF11 SFSWAP DDX41 NUP160 WRNIP1 SF3B1 RRS1 RANGAP1 NCOA2 PAXBP1 THOC2 RPL35A RRP15 DDX18 KDM3A RPL18A NVL LMNB2 NIFK NSA2 RCL1 EIF6 TBL1X NIPBL TPR FIP1L1 RBM26 ZNF638 MAGOH CASP8AP2 SENP1 TMEM43 NOL8 RBM10 PINX1 ZNF442 PHF3 GPS2 HNRNPL NONO CLK2 WDR12 TRIP13 FYTTD1 NUP85 RBM17 RPL15 TP53 ERH NCOR1 RPL14 BRIX1 RBM45 ACIN1 DDX51 BUD13 U2AF1 DNAJA3 NGDN GLE1 DHX9 THOC5 PRPF8 C19orf47 TRIM56 RPS23 DNAJB6 SNRPD2 RPL3 RNF141 RRP12 SYMPK NOL10 RAE1 KDM5C NUP98 PRPF38B GEMIN7 TBL3 XRN2 NOLC1 U2AF2 URB1 RPF1 TENT2 RBM14 SECISBP2 WDR3 PRPF38A ZNF326 DDX10 SRSF4 SON UTP14A TINF2 SNRPD3 RERE ZFP42 WDR36 RPL23 KHDRBS1 MACF1 CDKN2A PAF1 KDM4B SRSF10 USP36 BCLAF1 LUC7L3 BOP1 DDX42 HNRNPM NUP62 ARGLU1 FBL SRRT NAT10 DCAF13 NCBP3 PIAS1 EFTUD2 TMEM209 CCNL2 NOP10 NPAT AATF ZNF397 RRP1 WDR74 SAP18 LUC7L KMT2E SAMM50 C3orf38 CDK11B RPF2 UBR5 PTPN23 NKRF RBBP8 MAD2L1 SNRNP70 IKZF5 RSRC2 RANBP2 RPL34 NHP2 SPC25 PCID2 UTP11 NOP53 SRSF6 SREK1 EIF4A3 CRNKL1 FTSJ3 MYEF2 NUP43 TRA2B EEF1A1 GTPBP4 NOP56 RPRD2 TFIP11 DDX24 MIER1 UTP6 DHX33 SETX SPEN RBM39 CBLL1 IK NCOR2 SRSF11 NUP107 SRSF1 MYBBP1A TTN RPL7A IMP4 ZC3H14 THOC6 NUDT21 SNRNP200 WDR75 STEEP1 DNAJA2 ESF1 IMP3 CHCHD6 RBM8A NUMA1 NXF1 CDC40 MAD1L1 THOC1 LMNB1 STAG3 RESF1 UTP15 KIF24 TXNL1 MYH7 FCF1 RIF1 GAR1 RPL6 PRP4K CWC22 CHCHD3 ZNF574 VIRMA RPL36 NUP50 UTP20 NUP88 PPIG BMS1 PRPF40A SNRPD1 RPL32 MFAP1 NOP58 XAB2 MAML2 PPHLN1 MKI67 RPL35 RBM25 DNTTIP2 UBTF OIP5 PPP1R10 PPIL4 ETS1 SART1 NUP133 ZNF507 YTHDC1 NUP188 RUNX1 SPOUT1 RRP8 NUP93 DDX3X HELZ2 KNL1 SUMO1 ZNF106 RASSF1 NOC3L CENPC TCOF1 NSRP1 SRSF9 CENPA CENPL SRSF2 RBM15 CLK3 NOL9 HNRNPF GNL2 PLEK PES1 RPL10A U2SURP RBM5 ZNF462 WDR46 RPL27A KRI1 FOXP1 RBM27 SNRNP48

Column: au4c00988_si_005.xlsx-Complete_list-Dreger_2001
Genes (63): HNRNPU KPNA4 DDOST LMNB2 TUBB HSPA8 HNRNPA3 AAAS MYH9 LMNA GAPDH LBR ELN EIF4A3 NRM HNRNPF HSPA9 HNRNPH1 NUP153 EMC2 NUP155 SRSF3 RBMX SPCS2 NUP205 NUP93 HSP90AB1 SEC13 NUP62 RANGAP1 ATP5F1B HNRNPA1 RBM8A KPNB1 LRRC59 NUP54 EFTUD2 RAE1 VIM SEC22B POM121 PHB2 ATP5F1A TMPO NUP188 NUP107 SAP18 BCAP31 SLC25A4 NUP210 NUP160 LMNB1 HNRNPA2B1 NUP85 DDX5 NUP98 FBL EEF1A1 LEMD3 NUP50 SUN1 NUP58 RPN2

Column: au4c00988_si_005.xlsx-Complete_list-Schirmer_2003
Genes (99): NUP98 KDM3B NUP214 SHISA4 CTDNEP1 NUP54 TDRD9 TOR1AIP1 LEMD2 PLPP7 NUP58 SYNE1 TM7SF2 INTS13 EMD LMNA KCP NUP155 NUP35 NUP188 LBR MYORG SLC22A24 AAAS TPR SUN2 NUP205 WDR43 SCAI TMEM120A SEH1L ALG2 VWA2 NUP160 NUP107 TKFC NUP50 RBM47 NAT10 URB2 ERGIC1 TMEM43 MOSPD3 RPRD1B NUP37 UTP15 TMEM201 NOC2L NOC4L SUN1 NUP153 TMEM14C NUP88 LEMD3 ERG28 WDR75 NOL9 SYNE2 INTS1 PRPF38B NUP42 TMEM74 TMEM209 NUP43 SRSF11 MCAT TMPO ERLIN2 SEC13 OTULINL ZMIZ2 RANBP2 NUP93 NUP210 NUP62 SCCPDH LMNB1 RBM25 TOR1AIP2 STING1 RAE1 LMNB2 NCLN LPGAT1 SMPD4 RNF213 NUP85 RMP64 WDR33 TYSND1 NUP133 NRM SLC25A22 NDC1 POM121 SLC39A14 SYNE3 SCARA5 CCAR2

Column: au4c00988_si_005.xlsx-Complete_list-HPA_2017
Genes (269): NEK1 NRXN2 C6orf141 INPP4A UTP18 AK9 TEPSIN SYNE2 RETREG3 RALBP1 KRT77 SMOX BRAP TXNL4A RGPD5 ZNF124 CRAT KIAA1586 LRR1 CYP2B6 DHRS4 LBR PHOX2A NBAS KCNC1 ARL6IP6 TTLL2 TOR1AIP1 SSPN TNFSF15 SNAPC4 EPGN ARMCX6 RGPD3 SYNE3 GRK5 BTNL9 SAMD15 CRY1 CASC3 TENT4A RGPD6 KIF3C YEATS4 TMEM205 ADPRH ZNF354C DIRAS3 DNAH3 ARHGAP10 CLK1 INA LCORL NUP155 CACNA1D NUP62 GCH1 METRN NOPCHAP1 SMPD4 ANXA5 ZCCHC14 POMZP3 ZDHHC16 ZBED1 CREB3L4 SLC16A3 SLC2A13 KLK6 MAD2L1BP HAND1 SEC11A PCM1 DHX37 RANBP2 DOCK11 ZC3H12C SUN1 STARD13 XPO1 NUDT9 FAM181B AARSD1 CCDC125 MKRN1 PHF20 RGPD8 TNFAIP2 RAP1GAP2 NDC1 RIN1 TMEM97 RGPD4 FAM169A GPR37 SLC75A1 RNF6 RABAC1 RB1CC1 C2orf68 PHF11 NUP153 TMEM109 ZNF665 MRPS14 MSTO1 TFPT NUP133 POM121 RGPD1 ICAM3 ZNF749 FOLR1 GTPBP4 LMNA YTHDF3 DHRS4L2 CDS1 POM121C CERS2 AKIRIN1 ZC3HC1 MRPS23 EMD TMEM209 OSCAR CLPTM1 TMPO TAF3 NUP50 ZNF626 SDCBP WDR3 RADIL ADGRG5 HACD3 RANGAP1 TCHHL1 TMEM47 ZNF487 NTRK3 CDIPT PLRG1 KIAA1549 KLHDC2 ZNF224 SUMO1 ZNF213 LEMD3 MARK3 NAV3 ZBTB1 TMEM201 TET1 DCTN5 MX1 LMNB2 PTGES3L-AARSD1 ZNF292 MRGPRF RANBP17 SNUPN ECEL1 C2CD2L EIF2B4 KPNB1 MRTO4 AMPD3 INTS14 TNKS HOXA7 FZR1 DNAJB2 CAPN8 SUN2 TIGD3 MCM3AP NDUFB4 FAM135B CCDC34 TBC1D19 TNRC18 CPNE1 MIB1 QRICH2 TIAM1 KIAA0930 TMEM175 NRM CADM4 DUSP2 ZC3H13 KRTAP25-1 CYB5D2 RBMX2 FA2H SIPA1L2 SCAI RCC1 ZNF484 SCN3B AAAS TRAPPC11 MINDY3 TMEM154 RFX7 GRB10 TMEM221 ATP6V1B1 UPK3A ZNF329 NSUN3 MLX POFUT4 GTF3C3 CCDC77 PLCD4 PRNP NLRP10 PDE4D ZNF442 BLTP3A ZNF324 TRPM2 SYNE1 TPR GPR183 ZBTB41 HFE SLA SEC11C HEY1 RAMP1 TRIB3 BCL2 NUP35 GLE1 PCSK7 CCDC71 CDC14B ZNF383 CMSS1 SIX2 KIAA1614 LMNB1 NANP BRIP1 AEN TOR1A AHCTF1 SMIM13 DTX2 RAB29 ENDOD1 CPD ABHD18 EOGT TMX4 RGPD2 SIPA1L3 LEMD2 ARFGAP1 TMEM223 JPT1 GANAB C5orf22 CES3 ANKRD17 CDK4

Column: au4c00988_si_005.xlsx-Complete_list-APEX2_2021
Genes (335): DBN1 FUBP1 ILF3 RAB7A KPNA2 DDX39A SF3B1 POTEE MYH11 THRAP3 LEMD3 VCP DDX39B HNRNPA1L2 SNRNP200 MAP4 PCCB LAS1L UBA1 CANX SLC25A11 DNAJA1 ACTN4 PKM PRPF19 PRPS1L1 DES PRRC2C PFAS NUP214 ACLY SRRM2 NPM1 MDC1 IGF2BP3 EIF4G1 PLIN3 SF3A1 ACE SERBP1 MYH9 CCT4 ZNF326 MCCC1 RUVBL2 HNRNPK ILF2 HNRNPH3 TAF15 HSPA5 GGPS1 TRIM28 TOR1AIP1 RARS1 ATP2A2 ADAR CDSN HNRNPL EEF1A1 AHNAK TAGLN2 HNRNPH2 IGF2BP1 IQGAP1 STRAP RNF20 NUP155 CAD DDX42 TCOF1 MCM6 CHD4 CTTN PABPC3 CNN3 RBMXL1 NUCLEOLIN RBM25 SRSF1 ACTBL2 ANXA11 ATP5F1B PABPC1L MCM2 KPRP PAICS HNRNPA3 TMX1 MCM7 RAB5C FLNC LDHB TLE3 CACYBP HNRNPDL IDH2 HNRNPR ALDOC EIF4A2 XRN2 GATAD2B HSP90B1 TKT TOP2A UBC SMC1A HUWE1 SRRT TOP1 YWHAQ GAPDH ANKHD1 RBMX ACACA DIDO1 HRNR SRSF7 TRIP13 PDCD6IP PCBP2 EIF4A1 GC PHGDH EIF3C CKB LMNB1 TRA2B ACSL4 ZC3HAV1 ALDH18A1 SEC23B NSUN2 UBA52 PCBP1 TOX4 TFG RAN RIF1 DSC1 RACK1 HNRNPF GPHN GTF3C1 PABPC4 TARDBP PML HNRNPAB CCT3 HNRNPC HNRNPA1 EIF3CL NOP58 YWHAZ MDN1 NUP93 NASP SSRP1 PRKDC SMARCA5 HSPA9 SMN1 ATP5F1A MYH10 AMOT ACSL3 PRDX2 HCFC1 ELAVL1 TCP1 XRCC6 EMD IRS4 SEC24C ANXA2 RRBP1 LDHA SON ERLIN2 DHX9 NOP56 DDX5 IARS1 FASN SUPT6H CCT2 HNRNPA2B1 DSP CENPF BOLA2 SPEN FUS SLFN11 SND1 CSE1L EEF1A2 NUMA1 TOP2B ARID1A PHB2 SLC25A5 SMARCC2 LBR KIF11 POTEJ XPO1 DDX21 APRT HNRNPH1 EIF4A3 FLNA NUP205 SFXN1 EFTUD2 GATAD2A RNPS1 LMNB2 GOLGB1 HNRNPU VDAC2 EEF1G POTEF SAFB ABCE1 CAPRIN1 PRDX1 PCBP3 TP53BP1 RANBP2 SAFB2 CKAP5 NUP153 POGZ KHSRP NEFH CCAR1 TPR HNRNPA0 PDS5A UBB PHB1 YBX1 MKI67 RBM14 NONO SUPT5H SLC25A1 CCT7 DYNC1H1 SUGP2 RFC3 PSMD3 PRPS1 CLTC BPTF DDX3Y RAD50 IGF2BP2 SEC16A LARS1 HMOX2 RNH1 DDX17 RPA1 GTF2I HNRNPM ZNF318 RAB1B ENO1 TUFM SMARCC1 CCT8 ATXN2L PGAM5 SMARCA4 PARP1 PPM1G MTA2 EIF3L MCM4 CCAR2 SYNCRIP RFC1 ACACB SMC2 MCCC2 PSMC2 SMC3 PRPF8 MTHFD1 FLNB TMPO EPRS1 PSMD2 DNAJA2 PFN1 PCCA HNRNPD POTEI HNRNPUL1 HSPD1 PSME3 NUP98 ALDOA ZC3H4 EEF2 SPTLC1 PABPC1 PC USP14 WDHD1 RAB1A ACIN1 MTA1 DAZAP1 VIM RBM10 LMNA RANGAP1 KPNB1 MYH14 AHCTF1 SRPRA PDIA6 CCT6A CPSF6 MATR3 SMC4 CDC5L DDX3X ESYT1 RPS27A CBX3 DNAJB1 CAND1 H4C1

Column: au4c00988_si_005.xlsx-Complete_list-SMAP3-ID
Genes (225): TAP2 CPSF4 RPP30 TOMM40 THEM6 FYTTD1 ATP5F1E HSPB8 XRN2 TIAL1 ADRM1 GPNMB SCP2 SNRPD2 WDR82 TSPO ALDH5A1 HKDC1 TMED9 HLA-A SYPL1 GSTZ1 LDHB NPM3 NSDHL LSS RHOA UBAC2 AGR2 NUP93 HCFC1 OAT RAN COPG1 ATP5MG ACTC1 RBM14 HM13 TOMM22 BCAP31 HACL2 RRS1 TMCO1 FDX1 SFXN1 CAV1 SDHB MECP2 ETV6 GBA1 WDR74 TMX1 PHF6 PHC2 VAPA NOL7 AZGP1 HIBCH PSPC1 RBM22 LMNA U2AF2 TPM1 HNRNPK IDH3A ALDOC PAQR4 MED4 DEK REEP5 SENP3 PREB ARF5 LMNB1 SARNP HNRNPM THOC6 PWP2 HLA-C SDHA BAG2 HNRNPF NOL9 RPP40 ERP29 NUP43 RHOT1 KIF22 RBM4 TIMM50 UQCRQ RACK1 CD9 MAIP1 SRSF7 PCBP1 SLC44A2 ELAVL1 SPAG1 COMT PPIF CISD3 DDX56 ASPH DKC1 PUF60 SRSF9 RAB1A RAC1 RAP1A LSM2 PRPS2 PIN1 PHF14 ETFB MT-CO2 FKBP2 DDB2 CDK9 RTN1 PYCR2 DLD UCHL5 CD82 TECR MTCH1 AKAP8 STOM DHRS1 FLOT1 UTP15 SF3A2 RPL14 FAF2 PLS1 EMC2 TPM3 FOXK1 FMR1 CDC37 RBM5 RDH10 AP2B1 ACLY PHF5A CSTF3 SRSF2 PABPN1 ARPC5 PPT1 MAK16 PERP GAR1 ICMT TUFM ERO1A STX17 DHCR7 SORBS3 HNRNPC TMED7 SPCS2 MBD4 MYO1C POLR2C CYCS CDC5L MCM4 RDH11 CISD2 VDAC1 PGAM5 HSDL1 PDIA3 RTN4 FDPS B3GALT4 KRI1 CSNK2B API5 GPT CD14 SEC13 NCEH1 CSTF1 PPIB RCL1 MGST1 ALDH2 SAFB2 ACSL3 ZMPSTE24 ARL8B ALG6 NSUN2 PADI2 SOAT1 NONO ARL6IP5 NDC1 HNRNPU FKBP8 ETHE1 POLR1G ACSF2 ACTB TFAM LLPH MCU KIFC1 ASAH1 KEAP1 CBX3 CAPZB HNRNPD ANXA2 ATP5PO RRP8 LARP4 MTCH2 AURKB LASP1 NPM1 RPN2 OSBP
